Source: Rummagene, which extracts columns of genes from supplementary tables. Genes are given as human symbols even where the study used another organism, and not in the table's order.

Genes (10): ACSL4, FTH1, FTL, GPX4, HMOX1, NCOA4, SLC11A2, SLC40A1, SLC7A11, TFRC
Column: mmc1.xlsx-Sheet1-Gene_name

Paper: PMC12140968
